Paper: PMC5764334 (part 1 of 6)
Source: Rummagene, which extracts columns of genes from supplementary tables. Genes are given as human symbols even where the study used another organism, and not in the table's order.

Column: pone.0190950.s002.csv--gene_symbols
Caption: significantly associated (P < 0.05) with SNPs from the present SHB GWAS (S3 Table, **S1 File**)  Gene-set analysis.Gene set analysis revealed a total of 343 gene sets significantly associated (P < 0.05) with SNPs. Information includes set name, gene count, set size, z-score, p-value, corrected p-value, FDR, and gene symbols.(CSV)  Click here for additional data file
Genes (90): ORAI1, HGF, KCNH1, CDH13, USH2A, MMUT, NR1H3, FCN2, GABRG3, TRAIP, SEMA3F, KCNE2, ATP8B4, APEH, THRA, CNTN4, PDE4D, DHX58, THBS2, ASIC2, GCSAM, SKI, MYOM2, ABCC3, TANC1, ADGRE3, KLF12, ICAM3, CDH11, CNKSR1, ADCY10, SLIT3, ERBB3, SLC9A9, ATXN1, ITPR2, PLCXD3, TSC2, GLTP, STRN4, KCNA10, SGIP1, ATP10A, MYL2, ROBO2, FER, PRSS3, SLC22A16, PARD3, GRID2, PRKCE, SNTG1, FLT1, PROP1, SLIT2, COL19A1, PTPRK, ST3GAL1, ADAMTS2, RBM5, SLC30A9, SNAP91, PRKD2, MAGI2, CRTAM, VAV2, PTPRT, PKD1, NMUR2, HDAC9, THRB, ZBTB16, FOXF2, TRPV4, NEBL, MBL2, TBC1D1, PTPRM, PPAT, PAFAH1B1, CHST9, GUCY1A2, GRM7, KLHL6, NLGN1, DNER, CDH6, MYO9B, TPST2, PTGER4

Column: pone.0190950.s002.csv--Unnamed_8
Genes (133): PDE4D, ABCC3, GATA3, ZNF746, ANKS1B, SGPL1, ATXN1, CELF3, PAFAH1B1, PRKD2, CRACR2A, MST1R, KCNE1, BSN, RASA2, SLIT1, MYO9B, HDAC9, IRX3, NLGN1, FCN2, FLT1, PRKAG2, AQP9, RBFOX1, KEAP1, TRPV4, GP6, ROBO2, ORAI1, COL19A1, CDH4, ERBB3, CYP46A1, PTPRK, TSC2, WWOX, PRKCE, PECAM1, PRKCA, ZBTB16, CACNB2, KCNA10, DNER, ANGPT2, ACTN1, GRIN2B, PLA2G2D, NLRC5, ASIC2, SLIT2, CHST11, CATSPER4, ROBO1, CDH11, CHN2, ADAMTS14, PLCB1, TANC1, EXTL3, SLC31A1, CDH13, BMP4, NMUR2, PTPN3, RYR1, VAV2, ATP8B4, SLIT3, SEMA3F, KCNE2, BDKRB2, KIT, ATP10D, EGFR, ITPR2, MEIS2, MYOM2, FER, HGF, SORCS3, MYL2, NOS1AP, EPHA1, PTTG2, BCL2, CIB1, RORA, ATP6V1C2, PDE3A, SLC8A1, PTPRD, NR1H3, SNAP91, GNA12, DDR2, SNX27, NEBL, MKKS, GADD45G, IL12RB1, MSI2, SLC9C1, ST3GAL6, PKD1, ATP10A, MBL2, MCTP1, PROM1, NGEF, MYBPC3, KDM2B, INS, KAT2A, COL4A1, LPL, PTPRM, ADCY10, FYN, KNG1, SNTG1, THBS2, NFATC2, PTGER3, CNTNAP2, DAG1, CNTN4, KLHL6, PLPPR4, SGK2, CDH6, SMPD3, CDHR4

Column: pone.0190950.s002.csv--Unnamed_9
Genes (153): PLCL1, ATP6V1C2, PDGFRL, SLC24A3, RYR2, ABCC4, PLEKHA7, VAV2, THBS2, RPTOR, WNT9B, RBFOX2, GRIK3, GP6, KCNQ1, GRID1, RAPGEF2, TP73, SLC22A16, NMUR2, NR1D1, SNAP91, PLEKHA2, PTPRD, DDR2, ERBB4, PRKN, SLIT1, ATP10D, KIT, MAGI2, TSC2, SAG, SYT6, PODXL, FOXP1, ROBO1, KCND3, SAA2, MYL2, CHN2, PKD1, A2M, THRB, FYN, PCBD1, CACNB2, IL12RB1, SGCZ, NLGN1, BMP6, ABCA1, PALLD, GRXCR1, PTPRK, PTGER1, SGIP1, SLIT2, SEMA3F, CDH6, PDE3A, COL19A1, ST8SIA1, GRIN2B, TG, ATG7, SLC30A10, STRN4, SORBS1, SNAP25, MYL9, SRGAP1, MBL2, PROM1, GCSAM, ONECUT2, PDE4C, NINJ2, MYO9B, ATP8B4, PARVA, PLCB1, RSPO2, HGF, SMPD3, NFATC2, CORO2B, ROBO2, THRA, GATA3, COL4A1, RTN4, EPHA2, GRM7, GABRG3, SLCO2B1, NRP1, ACTN1, MYH15, NUDT4, PABPC3, CCND2, RORC, CDH13, MST1R, CDH4, PDE11A, ASIC2, RYR1, AKAP1, BDKRB2, CTNNA2, FER, CRACR2A, MEIS1, DNER, PRKCB, GRID2, KNG1, FABP6, CHST11, MADD, DHX58, INS, DAG1, TGFBI, KCNA10, RASA2, PRKD2, ERBB3, EGFR, TRPV4, CTHRC1, SLC25A3, EPHA3, DCC, GRIA1, ATP10A, SOX5, NR1H3, GUCY1A2, PTPRT, AKAP13, SLIT3, ATP23, CATSPER4, CBS, SLC8A1, CELF3, TSHZ1, KEAP1, SYNE2, PNPT1

Column: pone.0190950.s002.csv--Unnamed_10
Genes (171): PTGER3, PDZRN3, TG, PARVA, IL2RB, GLRA3, SLC24A3, KEAP1, HPGD, AKAP6, CDH4, SMAD6, NSD1, HVCN1, MAGI1, CTNNA2, ADAM33, EGFR, MKKS, SLIT2, NFKBIA, CACNB2, PROX1, NUDT4, CDH11, NMUR2, EPHA3, KCNA10, ST8SIA2, DAG1, EXT2, ATP10D, FOXE1, MYBPC3, NRP1, ERBB4, GRIK3, BCL2, IL12RB1, GATA3, GRIN2B, NGEF, LARGE1, MAP4K1, BBS10, SOX6, FOXC2, CD81, NR4A1, MIP, THRA, RYR3, EPHA1, CACNA2D3, RSPO2, NRG1, CORIN, ASIC2, PDE2A, PLEKHA7, DSG4, NR1D1, CETP, NTN1, ANGPT1, ACP2, PALLD, PTGER4, KAT8, GRIA1, TLL1, KCNA2, ADCY9, HDAC4, NR1H2, SEMA3F, MBL2, ERBB3, RAPGEF2, SYDE2, HDAC9, MST1R, DCC, ONECUT2, CNTNAP2, SORCS2, SGPL1, SEMA3C, BDKRB2, SLCO1A2, ADORA1, SKI, NR1H3, SYTL2, KIT, PLCB1, KCNH1, TNR, SPACA3, RYR1, RBFOX2, TCF7L2, UTRN, FYN, CD38, CAMKV, SYNPO2, ELMO1, PRKCA, TGFBI, SLIT1, CDH13, RASA2, BMP4, PTPRK, FOXP1, ATP9B, ANXA1, MADD, GRID1, VAV2, GRXCR1, NHERF2, EPHB1, PDE7B, LMBR1, GNA12, GRM7, MBNL1, MYOM1, COL4A1, PTPRN2, SNAP25, CHST11, ATP8A2, PTPRR, LRRK2, IRAK3, INS, PDE11A, CACNG4, EPHA2, HMX3, PRSS16, KALRN, ACTN1, TRPV4, KCND3, PRKAG2, LEP, AKAP1, MSI1, PECAM1, RTN4, GRIK1, ESPN, HTRA4, ATP10A, ADCY10, NFATC2, NLGN1, CARTPT, RYR2, SAA2, FBLN5, FER, SLC34A2, SLC8A1, ROBO2, DCBLD2, CLINT1

Column: pone.0190950.s002.csv--Unnamed_11
Genes (192): PTPRT, ADORA1, PTBP1, SEMA3C, ERBB4, PTPRJ, NFKBIA, GRIK2, TNXB, FGF2, NFATC2, ADCY9, NR4A1, NMUR2, MYH11, TACR1, GRM7, KLB, GRIK3, SRGAP1, EPHA3, PRKAG2, CACNB2, LYPLA1, DSCAM, MAGI2, ATP6V1C2, ERBB3, PDZRN3, SLC5A12, GATA3, ITPR2, BCL2, CARTPT, FOXE3, LAMA5, ATP8A1, MBNL1, SLC8A3, GRIA1, NTN1, GRID2, CAMK2D, RCL1, CD38, MAG, RTN4, CCNY, DCBLD2, IGF2, ATP8A2, ABCC4, SAA2, IFNG, PTPRN2, MECOM, PODXL, RASGRP3, NRG1, LRRK2, TLL1, ACVR1B, AOAH, RGS22, DENND2B, TG, RPTOR, MSI2, PPP1R1B, SLC25A3, PKD1, NFIB, HVCN1, SNAP91, CLIC1, TRA2B, EXT1, RBFOX2, PROM1, MAGI1, EGFR, DUSP10, CTNNA3, DCC, AKAP6, PCSK5, PDE3B, CNTNAP2, ROBO2, KNG1, UNC13C, PPARG, KCND3, SLCO1A2, PTGER3, COLEC12, ARHGAP26, SLIT2, GRIN2B, MYL9, KIT, CDH4, SLCO1B1, PITPNC1, MKKS, NPR1, COLEC10, KDR, SKI, GRID1, TH, SLIT1, FABP6, ITPR1, PTPRK, PDE10A, INS, KCNQ2, PRKCA, TGFBI, RORA, INPP5D, ITGA11, ROBO1, MYO1D, CD40, EPHB1, CPLX1, CLIC5, CTNNA2, DCSTAMP, COL4A1, PKD2, KCNH1, BMP4, TCEA1, PGR, TP73, NCALD, PLA2G1B, PDE2A, MST1R, SAMSN1, PLEKHA1, BMP2, IGSF5, ST8SIA4, ITSN2, SIK1, FYN, SYNE2, PDE4C, PLCL1, CDH13, ANGPT1, PLCL2, CACNA1E, PLCB1, SGPL1, KCNJ10, ATP9B, CDH23, PKN1, ATP10D, SRSF6, CTNND2, CRTAM, RYR1, NGEF, CDH12, EPHA1, ST8SIA2, FAF1, LAMA4, GRIN3A, PRSS3, FGF3, CCND2, GCSAM, KDM2B, PEX5L, SORBS1, ABCG8, HDAC4, NRG3, NEBL, RAPGEF2, NLGN1, LYN, DDR2, SYNPO2, KCNA3

Column: pone.0190950.s002.csv--Unnamed_12
Genes (220): EPHA3, PDGFRA, MYO5B, SLIT2, SLC9A8, NGEF, PTGER4, KCNA5, NRP1, CNIH3, GIPC1, EGFR, MBNL1, PDPN, PRKAG2, AKAP13, ATP2B2, CDHR2, BCL11A, CUX1, PDE4B, NLRC5, GRIA1, SLC8A3, ITPR2, BBS10, CBFA2T2, PRKCQ, SLC12A1, TH, SYNPO2, EPHA7, DENND2B, KCNQ2, AHI1, CACNB2, TNR, CTNNA2, DCSTAMP, COLEC12, PDGFRL, DCN, KCNH1, PTPRG, LRPPRC, SORBS1, RTN4RL1, CD40, NEDD9, ACTN1, PROX1, MMEL1, PLCL1, NTM, FRS2, ATP6V0D2, NGFR, IGF1R, ARHGAP5, RPTOR, SNAP25, PDE3A, GRIK2, PKD2, PDE2A, FYN, LRRK2, HDAC4, ROBO1, RIMS2, PLEKHG3, NCAM2, LAMA5, RXRG, THBS2, ZYX, CETP, EPHA1, CHST11, FABP6, BCL2, GRID2, PTK2B, NEBL, CTNNA3, HCN1, C5, SLC4A4, RASA2, PRKCA, LEP, CDH9, RYR3, GABRB1, DAG1, TG, VDR, P2RX5, DIXDC1, BMP4, GRIN3A, AKAP6, FBN2, GRIN2B, DDR2, KIF13B, IFNG, CCND2, HIP1, DSCAM, TRAT1, KCNE1, GLRA3, SYDE2, GLCE, EPHA2, ERBB4, BDKRB2, ANGPT2, FGF2, PTPRK, ABCC4, ERBB3, CHERP, CELF4, RASGRP3, LYPLA1, MYBPH, ACHE, PTGER2, MAPK13, LDB2, JPH2, NCS1, ANGPT1, ADORA1, GRM7, PTGER3, AJAP1, MAPK8IP3, INPP5D, MSR1, ADCY9, CRACR2A, ABCA4, CDH4, GUCY2D, ZGLP1, PABPC4, ATP8A1, SMAD1, SLC26A7, ATP11B, OXTR, GATA3, CCK, ST8SIA6, CNTNAP2, TAX1BP3, PTPRT, PTPN5, IGF2, NR1D1, TRPA1, PCSK5, MYPN, NPR1, GRIK3, TNIP3, CAMK2D, SGCG, DCLK1, DSG1, TMPRSS11A, PDE7B, SLIT1, ATP8A2, IQCJ-SCHIP1, ARRB2, NMUR2, CDK6, KIT, KDR, UBE2N, SLCO1B1, IL10, ARHGAP26, STRBP, PLEKHA1, ARHGEF28, FAF1, LYN, GRIK1, HDAC9, FOXP1, MAML1, CDH11, NLGN1, NHERF2, FOXD3, SLC9C1, SGK1, PTHLH, IRAK3, U2AF2, SLC34A2, RTN4, MYBPC3, SORCS1, CORIN, ST8SIA4, HOMER2, PRKN, CDH23, TP73, BMP3, GAPDH, PYGL, PROM1, SRSF6

Column: pone.0190950.s002.csv--Unnamed_13
Genes (220): TNR, PREX2, GATA3, BCL2, PODXL, ERBB4, DLGAP1, AHSG, CACNG1, TMPRSS6, CNTNAP2, PCBD2, MYH15, PROX1, FOXD2, EPHB3, KHDRBS2, GUCY2D, PRLR, SLIT1, SAA2, DCC, JPH2, SLC25A11, NEU2, ZFHX3, EPHB1, PEX5, SNAP25, INPP5D, CACNA1E, PDE11A, IL10, DOCK4, CAMK2D, VAV3, SHROOM3, VEGFB, DDR2, PITPNC1, CDH18, KCNQ2, SLC9A2, GIPC1, MIP, MYPN, SLC10A2, IFIH1, CHST11, PTHLH, RXRG, GALNT2, MAGI2, MYH13, PKD2, CXCL13, ROBO1, HDAC9, AP2B1, SPOCK2, IGF2, DLC1, PTGER4, COL26A1, NHERF1, ATP11B, GRIN2B, ABCA1, ANGPT1, PRKCH, ADGRV1, RALGPS1, MDFI, SLC34A2, EID2, SCIMP, BDKRB2, ST6GALNAC5, MAPKAPK2, DENND1A, ACTN1, WNT11, RASGRP3, SKI, COLEC10, PTGDR, TH, WNT3A, CBS, ATP2B2, INS, GRIK4, LRRK2, SLCO1A2, ATP10B, CTNNA2, RORC, ARHGAP26, SYNE2, CR1, EGFR, CDH1, ADCY9, PDE1C, RYR1, MIPEP, RASGEF1B, ZGLP1, CLIC5, CELF6, PLCB3, RBFOX3, NLGN1, ICAM1, PDGFRA, PDE3A, FYN, ITPR2, ZFP36, CACNB2, KCNE1, WNT5A, CDHR2, KCNB2, ESR1, FOXP1, NR1H2, NRP2, INHBA, SRGAP1, ITGB1, PDE10A, RYR2, SYDE2, ACVR1B, TNIP3, RTN4, PLCB1, PLEKHA7, TAX1BP3, PLCL1, LYN, ITPR1, MMP7, GRIN2A, VCAM1, CTNNA3, NRG1, PDE3B, NTN1, BMP4, NLGN2, NKX3-2, SREBF2, NGEF, SOX9, SUPV3L1, CDH13, ZYX, IQCB1, CCND1, XYLT1, HTRA4, DSCAM, ROBO2, HOXA7, ALDH7A1, CLIC1, EPHA2, TRA2B, ABCC4, GRIK1, CYFIP1, SORBS1, TP73, SLIT2, CCK, LCP1, ARHGAP32, NR4A2, LAMA5, FOXL1, NR1D1, GRM7, TBL1XR1, GRID2, TNFRSF21, GABRB1, SGCD, ANGPT2, NGFR, ATP2C2, GRIK3, CD40, NPW, GRIK2, GABBR1, PTPRE, RGS14, ATP10A, TBK1, PDE2A, KCNAB1, ERBB3, RORA, PROM1, LEP, DSPP, PRKCA, PTK2B, ITGA11, CDH23, BAIAP2, NCS1, NDRG3, MYH11, NRXN1, NFIB, UBE2N, ADORA1

Column: pone.0190950.s002.csv--Unnamed_14
Genes (235): PDPN, PTHLH, ABCG1, NDST4, INS, RORA, OSR1, SLC26A11, NCS1, ITPR3, CNTNAP2, PRSS36, CTNNBIP1, RTN4, ATP10D, MED1, PTGER4, CACNB2, PRLR, CCN1, MYO5B, BCL2, INSR, MMP7, WWTR1, CBS, HOPX, AFF3, MECOM, RGS14, ATP8A2, PLA2R1, CCND3, SLCO1A2, MYH11, PPARG, CD40, INPP5D, RYR3, NPHS1, TNXB, GRIN1, DOCK4, NKX3-2, NID2, KCNAB1, RASGRP4, NR4A1, SLC8A1, HCN1, MYO7A, CDH8, PROM1, ATP9B, BCL11A, KCND3, TYK2, PDE11A, NRAS, PDGFRA, SEMA3C, SLC34A2, MEF2D, PTK2B, EPHB3, ADGRV1, NRG1, SCIMP, MIP, ZYX, MAML1, CDX2, CSF1, ABCA4, PDE4C, ASTN1, ANGPT1, LPL, IGF2, P2RX5, ABCA1, ERBB4, SORBS1, FOXP1, MYO3B, SYNE2, KCNH6, CTNNAL1, DSC3, GRIK2, LYN, DIAPH1, ADCY8, CDH23, RPTOR, PKD2, ST6GAL2, GRIN3A, ITPR2, GNA12, FKRP, CUX1, MYBPC1, MYO5A, RNF6, GRB2, PCDH15, PDE8B, LCP1, BDKRB2, SMOC2, CORO1C, CDH4, AGRN, NRP1, RYR1, GRID2, SLIT1, FGF2, PROX1, DAB2IP, TNR, BAIAP2, DDX1, ADCY9, SHISA9, MDFI, KCNE1, KIAA0319, LHX6, BMP4, ARHGAP5, TAP1, TRPC6, MKKS, HNRNPH1, AFTPH, NEDD9, AXIN1, ARID5B, RAPGEF2, IRX3, PRKCZ, GRIN2A, MAPK10, SLC8A2, MBP, C5, ADORA1, WNT5A, ATP8B3, ADAP1, KDR, SLCO1B1, CLIC5, PDE2A, KALRN, MT1G, UBE3A, CACNG4, SHROOM3, TAC1, NPPC, VAV3, PTPRB, GATA3, SLIT2, SLC1A2, CHERP, OXTR, PRKCB, ARHGAP32, GRXCR1, EPHA3, AOAH, SGK1, FOXD4L1, DSCAM, TP73, DCLK1, MAPKAPK2, PDE1B, CARTPT, EPHA2, NTN1, TH, CRACR2A, PRDM16, KCNA1, F2RL3, SLC12A1, TESK2, AKR1C3, LRRK2, PRKCA, KHDRBS3, PDE1C, SNAP25, KCNJ6, PTBP1, NDRG3, DOCK2, PLEKHA7, MBNL1, GRIK1, GPM6A, ARHGAP26, GRIK4, ANO4, TAMALIN, MFN2, TPM3, SERPINA1, CCR2, ATP2C2, EPHA1, CACNA1E, DAG1, HTRA4, BMP5, RASGEF1B, KISS1R, GRIN2B, SYDE2, LAMA2, COLEC12, MYBPC3, ABCB11, ATG7, LEP, PGR, F2RL2, FGFR1, ROBO1, CELF4

Column: pone.0190950.s002.csv--Unnamed_15
Genes (236): TNR, KCNC3, AIF1, NTN1, F2RL3, NBL1, LRRK2, ATP9A, RXRG, SMAD5, MYO7B, RER1, LEF1, TRAT1, MAPT, NRG1, DLC1, ITGB1, ADCY9, NRCAM, KCNH1, GATA3, PICALM, SLCO1B1, PDE3B, MYH6, ABCA1, WNT3A, TP63, LTBP4, PIK3CD, NLGN1, LEP, WNT5A, CNTNAP2, PTPRT, NOD2, EREG, FKBP1A, VCAM1, FOXD1, NR4A1, SHC4, BMP1, TIMELESS, AZU1, CDH13, EPHA1, CADM2, MMP26, MECOM, COLEC12, NRP1, SLC11A1, ATP6V1C2, MORC3, BMP10, GRIN3A, SYNE2, CAMK2D, PDGFB, FSCN1, MYO7A, MEF2D, GPC1, NLGN2, MYO1D, LPL, TRPC6, PODXL, CD81, SPTB, VEGFB, SLC9C2, RTN4, ATP10B, LAMA5, GRM8, CELF6, PDGFRB, ACVR1B, NR4A2, KHDRBS3, PCDH15, ABCB11, ROBO1, NTM, STARD3, ADRA1A, CPEB2, GLDN, KCNJ6, SALL1, ST6GALNAC3, GRB2, RAPGEF4, PDYN, CADM1, GRIA2, CLN8, SLC4A8, PDE4A, SERPING1, CSNK2B, TGFB2, CCKBR, SNX29, GABRB3, ANGPT2, CACNA1E, KCNE1, SRPK2, LHX1, CACNB2, BMP7, INPP5D, MKKS, KDR, HNF4G, HMX2, SPOCK1, ITPR3, SLC12A1, PARVA, SRC, LYN, BMP4, ERBB4, SMAD6, SLIT1, WNT7A, ATP8A1, HTR2A, PCSK5, ZYX, SMAD3, PLA2G4A, ACTN1, CCK, PTPRZ1, TRIP6, ATP13A2, KCNAB1, KALRN, SEMA3A, ANO4, HOMER3, SLC25A1, GRIK2, RYR1, SNAP25, PDE2A, LAMA2, AQP1, ITGA2, SLC8A1, BHLHE41, ANGPT1, CACNA1D, HNF1A, ESPN, MAL2, LUC7L3, AHSG, PDGFRL, PDE7B, DOCK10, ICAM1, ARHGAP26, TESC, TCF7L2, EGFR, PLEKHA2, FGF2, PKD2, MGLL, CDH12, ARRB1, GRIN2B, ATP10D, PXDN, PTGFR, GABRB1, L3MBTL2, KCND3, TONSL, ITPR1, MEGF11, NGFR, CPS1, NDRG1, EPHA2, PTGER4, PAX3, ADCY2, ADGRV1, FBLN1, PDGFRA, GRIK1, DCC, EVL, NRAP, PKN2, MAGI2, GLI2, RASGRP4, SEMA6A, EXT1, SRRM4, RGS14, CXCL13, ABCA4, FBP1, SLCO1A2, DAB1, PPP1R1B, ARHGAP5, EXT2, IGF1R, RPS6KA2, CD40, RAPGEF5, GIPC1, PTK2B, MUSK, KCNS1, PRKCB, RBM15B, ACAN, SCARB1, ITPR2, MYO5A, NRAS, SNTG2, ATP8A2, RYR2

Column: pone.0190950.s002.csv--Unnamed_16
Genes (249): CCKAR, RYR1, INSR, SMAD3, THSD4, PANX1, IL18, SLC11A1, PAX2, CACNB1, KPTN, ARHGDIG, CLCA4, CAMK2D, CACNA1C, BMP4, GLRA3, RPS6KA2, APOB, PDGFRA, CDHR2, GSDME, DSCAM, PECAM1, PDGFRB, GPRIN1, IHH, PTK2B, MYOCD, PARVA, PDE1C, EPHA4, ATP11B, SCG5, ERBB4, RASGRP4, ATP13A2, BMP6, CCND2, LGALS13, ZFHX3, ST8SIA3, SLIT1, GABRB3, P2RX7, S100A13, CLIC1, KDR, SLCO1B1, RTN4, IGF2, DPYSL2, COL4A3, NR5A2, MAG, KMT2A, PDE3B, ADCY8, PROX1, CELF1, KCNK10, ABCC4, PRTFDC1, ESR1, PDPK1, MKKS, FSCN1, IGF1R, SMO, FARP1, MGLL, PKD2, TPM3, PODXL, PRKCA, NRG1, RASGEF1C, ALB, FBN2, PRKCI, FOXE1, CNGA3, GRIA4, TGFBI, SEMA3A, SDC4, CYFIP1, CDH2, CTNNA2, EPHA2, CDH12, HMX3, EGFR, EREG, SLC8A1, GRIK4, SLC34A1, IFNG, CNTNAP2, CCR2, SMOC2, PROM1, EPHA1, MYOD1, MAPT, ANGPT2, FLT4, IQCB1, DLC1, CD40, PDGFC, EPHB3, FGF2, NOD2, TRAT1, NEU2, DLGAP1, C5, KCNH6, WNT9B, CORIN, DDX60, GRIN2B, ADCY1, NLGN2, MAGI2, ITSN2, PLEKHA2, ABCA1, CXCL13, DAG1, PATL1, MYO5A, CNGB1, LPAR1, ARHGAP26, IL6ST, KCNH1, LRRK2, TECTA, AFF3, KRT19, NPHS1, GATA3, EDNRA, MYOM1, LILRB1, NGF, DISP1, KCNJ6, FOXC2, SORBS1, TCF7L2, SFXN1, DTNBP1, GATA4, HNF4G, NECTIN3, RYK, RANGRF, ICAM1, CDK5R1, EPHA3, PDE4C, SLC26A9, ARRB1, GRIN2A, ADORA1, SLC10A2, ASNS, GPER1, ITPR1, NEUROD2, PPP1R12A, PDE7A, PLXNB1, RASGRP3, AKR1C2, PTHLH, PLEKHA1, ADCYAP1R1, LEP, SYNJ2BP, ATP2B2, TFRC, VCAM1, LRP6, WNT5A, GRIK2, PTPRS, TTN, KCNQ2, SLC35D1, KCNA2, LDLRAP1, ZFYVE28, TAX1BP3, DIXDC1, SKI, HDAC4, DOCK4, PCDH15, GRIK1, SLC1A3, RYR2, KCNG2, NTN1, BCL2, ROBO1, PDE4B, SYDE2, NBL1, ATP8B3, CLIC5, COL23A1, NRCAM, DICER1, ADAMTSL2, ACVR1B, GRIN3A, DCSTAMP, AFAP1, CPLX1, LTBP4, KCNMA1, UBE2N, SRC, RASA3, CACNB2, LFNG, TRPC6, UBE3A, VDR, ARHGAP5, PIM1, MSTN, FXYD5, NFKBIL1, HMOX1, ALX4, GRIN1, LIG4, TNR, DSCAML1, ADORA2A, ATP9B, CACNG1, BLK, SFSWAP

Column: pone.0190950.s002.csv--Unnamed_17
Genes (251): PLSCR1, AHSG, P2RX1, ARHGAP42, EREG, ARAP1, RIMS1, EPHA3, KDR, GRIK1, IL6, PDE4C, RYR1, CHRNA9, PTPRJ, MCOLN3, KCNQ4, F3, FZD10, EP300, CSNK2B, FGF2, NGFR, SHANK2, PTGDR2, NUMBL, TRAF7, GATA3, SYK, PIN1, TNR, GRIN3B, IFNG, CEBPG, BCL11A, ACSS2, ADCYAP1R1, KCNH2, SCX, PSD3, RBM4, COL1A2, KCNK10, SLIT1, PLA2R1, PRKCD, PPARA, USP2, ARAP2, PKD2L1, PDE1B, DSCAM, DSG2, MYCBP2, PLCB4, SALL3, PLCL2, LTBP4, TIAM1, MYO15A, CREB3, NRAP, CSF2RB, GPER1, LEP, PCSK5, UBE2N, DDAH1, ATP9B, SLC25A1, ATP2C2, KCNQ2, ANXA1, RAF1, PPARGC1A, TONSL, PDGFC, ALK, WNT3, CCBE1, FRS2, ACVR1B, DENND1A, RASGRF2, SULF1, KCNE1, GLRA3, PODXL, PDE1C, FSCN1, CTNNA3, RBL1, PDE2A, TRPC4, DRD4, MAPT, PCNT, NCS1, BMP4, CPS1, CACNA1C, TPCN2, GNAS, BBS2, WNT3A, GAK, AKAP13, SLC9A4, ROBO1, GRB14, ADGRV1, SPDYA, HNF1B, RET, RTN4, TRIM32, PLEKHA1, SCIN, CDH5, NGF, ARHGAP26, PECAM1, PROX1, CAMK2D, PKD2, RPS26, LAMA4, ATP11A, TYRO3, IGF1R, RXRA, SGCA, GRM7, PDGFRB, NHERF1, S100A14, MAML1, HDAC7, LY6G6D, KCNH8, CD40, GRIK4, ADGRE2, APOM, LRRK2, CLCA4, GLI2, MECOM, SLC8A1, MYH11, EPHA1, CYP27A1, SMAD3, EPHA8, KCNMA1, WNT5A, OPCML, ACTN1, ANGPT2, ABCA4, ABCB11, SGMS1, CCL23, KCNJ10, FOXE1, WNT4, ACHE, PRKCB, DCSTAMP, FXYD1, RYR3, DAG1, DCC, PTBP1, KCNH1, CACNG1, TPM4, PREX2, RNF6, CACNA1E, CASP8, ATP2B2, ABCA1, ITPR1, IL33, ATP6V0D2, PGR, SPG21, KCNH6, GLI3, XYLT1, SOX9, KPTN, GRM5, AKR1C4, PEX5L, CCR2, EPHA2, PLEKHG3, NDRG1, BMP6, CALY, DLG2, PTK2B, IL36RN, LGALS13, ARHGAP32, PTPRO, CARTPT, FOXP1, DCN, AIF1, COL4A4, OXT, CLIC1, BCL2, THY1, TBX2, ERBB4, GRIN1, CLN8, PROK2, ST6GAL1, ICAM1, NRP2, MYO5A, LCP1, NTN1, CTNNAL1, WWTR1, COL4A3, ATP8B2, IQGAP3, PDE4B, BAK1, TBX3, ADAM11, SLC26A7, CLIC5, APC, SKI, PDE10A, AQP1, MBNL1, TAX1BP3, PEX5, PRKAR1A, NRXN1, WNT5B, ATP8A1, CACNG4

Column: pone.0190950.s002.csv--Unnamed_18
Genes (244): ATP9B, SPATA13, RELL2, NRG3, ARRB2, EPHA8, LYN, CCND2, A1CF, STRBP, HOPX, MYO5A, PRKCG, ADCYAP1R1, FKBP1A, BMP4, RGS16, SKI, NTN1, TGFB3, EVC, ARHGEF3, MYO15A, SLC9A8, PPAT, CSGALNACT1, PLEKHA2, VCAM1, ALB, WNT3A, NGF, ATP9A, CAB39, PROK2, UTRN, PROX1, CNGB1, ABCG8, KDR, CADM1, BTRC, SLC1A3, TEK, EID2, COL26A1, FXYD1, ARG2, PKD2, ATP8A1, NCS1, HDAC3, KCNH8, PDGFRA, CACNG4, DLGAP1, PDE7B, DAG1, ATP11B, ANXA1, ANGPT1, F2RL1, TPM3, DGKB, ERBB4, PDLIM2, PREX2, LASP1, CRIPTO, ADGRE2, ROBO1, SEPTIN7, CDH23, TCAP, TIPARP, ATP8B1, NTRK1, HNF4A, CACNG3, NRAS, DCC, ANO3, BHLHE41, SNTB1, COL4A4, LRAT, ACTN1, ST8SIA6, DLGAP2, ANO4, ARHGAP5, CACNG1, GRIN1, TGFB2, BCL2, LAMA5, LTBP4, ACTN2, CTNNA1, NECTIN3, PRKCB, GRIN2A, CWC22, CD36, ABCA1, ANPEP, NRCAM, SMAD5, PTPRA, CREB3L2, KCNQ2, MAPK14, DPP6, NUMB, SLC38A8, ZFHX3, KHDRBS3, FRS2, JPH2, CRHBP, JPH3, CD38, KCNQ4, CDH9, RASAL3, MXI1, PLA2G5, FOXP1, ANXA3, SCIMP, EPHB3, RYR1, ADAM29, MTNR1A, KCNH6, PDE8A, TTN, PLA2G6, NIPA1, ADA, IGF1R, NLRP3, PLCL2, MYH7B, PLEKHA1, IL18, GATA3, LHX6, ACVR1B, PDE8B, DDIT4, WNT5A, NRXN2, RAPGEF3, FAP, RELN, RAPGEF5, TNR, CLK1, LCP1, LNX1, STX1B, MT3, CBFA2T2, LOXL2, MAMSTR, AGER, KCNS3, SNAPIN, NBL1, FOXL1, PIGT, DDX5, EPHA2, CAMK2D, SYNGAP1, KCNE1, VEGFA, OXTR, INS, ADCY9, RYR2, FBN2, FOXC2, CDHR2, ATG7, SYDE2, EP300, DOCK2, LEP, HSPA2, UBE2V2, MAGI2, SLC10A1, EPHA4, IQCJ-SCHIP1, GRIA2, SLC22A4, PCDH15, IFT122, PACS1, PCSK5, ESR1, CCR5, NRP1, USH1C, PDE1C, TFRC, CHRM2, PDGFRB, CLN8, ACVR1, CACNA2D3, FZD10, TRAFD1, ADORA1, KCNH1, SLC8A1, KCNG3, KCNMA1, ABCB11, DSCAM, LRRK2, DLC1, ARHGAP10, CACNA1E, SLC10A2, GRM8, GUCY1A1, PIN1, CTLA4, KCNAB1, PLSCR2, KMT5A, ALX4, PEX5L, COL4A3, HTR2A, ST3GAL3, MAP4K1, FGF2, GRIN2C, ITPR1, ATP10B, EPHB2

Column: pone.0190950.s002.csv--Unnamed_19
Genes (249): CAMSAP3, SCG5, WNT7A, FOXE3, NRG1, KCNA1, IQGAP3, DAG1, TRPV1, CATSPERG, EPHA8, MYH11, CYTH3, SGCZ, DSCAM, SIK1, AHSG, EHD1, KISS1R, FOXP2, NRP1, LATS1, SEMA4D, GPRIN1, CD38, KCNJ10, TH, EPHA2, GAB1, PDPN, MIP, CAMK2D, ROBO1, PNPT1, DCC, GRIA4, MYCBP2, ACTN3, EP300, GRIK1, PTHLH, TRAT1, ATP8B3, GRIK5, TBC1D2, DEFB1, CACNG4, MYBPH, RBM25, INSR, CTNND2, GRXCR1, GRIA2, EPHA10, ITPR2, IGF2, P2RX5, DENND2B, NFKBIL1, ABCB1, MYO3A, FGFR1, GREM1, COL1A2, PRKD1, NPB, CTHRC1, U2AF2, DISC1, TFRC, DAAM1, PODXL, ANGPT2, RTN4, CNGB1, TIAM1, PDE1B, MAPKAPK3, BCL2, CSF1, CTNS, RALGPS2, TRPC6, RYR3, FGF20, FOXE1, ACTN2, CNIH3, NDRG1, WWTR1, GRIN2D, STK4, JPH2, CRB3, AXIN2, AGTPBP1, GABRA6, TEK, ADAM11, TBX15, ADAMTSL2, CCK, IGF1R, WNT3A, GRM6, GRM5, NGF, BMP6, PLA2G6, TWIST1, LHCGR, NRCAM, DDAH2, PDE2A, SLC12A1, SYNE2, PAK1, FOXL1, CDC42BPA, TGFBR3, VDR, CHN1, RASGRP4, COL4A4, SEMA3A, GLP1R, PRKCB, RIC8A, SEMA3E, SLC3A2, ANO3, LOXL2, PCDH9, ITM2C, PLA2G1B, MAML1, PCDHB10, GABRB3, APP, USH1C, GPLD1, XRCC4, SPG21, KCNH1, EPHB2, NTN1, S100A14, TMPRSS11F, DLC1, RGS7, MAGI2, SLA2, NID2, CRABP2, CACNG3, CACNB2, IFNB1, SORBS1, GRIK3, FGF2, MARK1, ASS1, LYN, HPN, SCP2, PDGFB, PDE8A, CHRM5, HCN2, ATP8B1, IQGAP2, PKD2L1, CHST8, PROX1, CAV3, ADCYAP1R1, ACER3, TBX3, CNR1, BTRC, KCNH8, RGS16, ADORA1, ATP11A, FOXP1, PTPRC, KCNJ6, RAPGEF4, ATP11B, CACNA1E, CHRNB2, FGFBP3, ATP8A1, KCNN4, ZFHX3, MAG, PDGFRB, PDGFRA, ST3GAL4, PEX5L, ARAP3, MYO5A, NPR1, PREX2, KDR, RDX, SYNJ2, CLIC1, DAB1, MBP, BCL11A, RYR2, SLC15A4, IFNG, ADCY2, SHH, EPHA1, IQCJ-SCHIP1, FOXC2, MYH3, NUMB, NEU2, CACNG2, KCNK6, KCNIP1, ERBB4, BCL6, ENOX1, ATP6V1C1, COL4A3, PCDH15, SLCO3A1, TESC, TEC, GRIA1, PDE6C, SRSF10, EGR3, TULP1, NFKBIB, SLC26A8, GUCY1B1, KALRN, ATP2B2, SEMA4F, ULK1, FGF10, KCNQ4, BMP4

Column: pone.0190950.s002.csv--Unnamed_20
Genes (243): MSI1, NRXN1, GRIN2A, PDE4A, ADORA1, ATP8B1, KCNQ1, KCNAB1, ATP10B, ACVRL1, TRPC4, GABRB1, PLEKHA1, IL22, FOXP1, DCC, GSTP1, CCR2, CNGB1, PBX2, FGFR1, CD38, SPOCK1, DRD1, BCL11A, TACC2, CNP, MAPKAPK3, FOXL1, NOTCH1, TBCD, FXYD5, PDGFB, STMN2, KCNJ10, AJUBA, BCL2, ARHGAP15, PLA2G1B, ST8SIA5, MEN1, ANGPT1, PSD3, EPHA2, PDLIM3, KCNH1, KCNMA1, NHERF2, IFNG, ATP11B, GOT2, GNB2, INSR, TSC1, SLC10A2, CA2, F3, HCN4, LRRK2, DRD2, TEK, DOCK2, SRPK2, GRIA1, ERBB4, NSRP1, IL6, GRIN3B, USH1C, PDGFRA, KCNIP1, GABRA6, GPHN, ARHGAP32, CARTPT, TACC3, DGKG, AGER, ITGB1, RASAL3, ID2, PLXNB1, ESPN, PLPP3, IFT122, GPLD1, ESR1, VCL, GLP1R, IGF2R, PSEN1, PROX1, TRAT1, PDE7B, TRPM1, PLSCR4, TBC1D12, SUFU, HSD17B4, TAX1BP3, AKT1, CNIH3, IQCJ-SCHIP1, VAV3, LAMA2, SH3PXD2A, RB1CC1, CDH9, CREB3L2, RGS14, LRP6, MAP3K7, RYR2, GOPC, MYH13, MEF2C, PTH, WNT3A, PGM5, CBS, SPATA13, EDNRA, NPR2, NLGN2, SERPINE2, ATP2B2, GAL3ST4, FOXC2, ENAH, ST6GALNAC5, ARHGAP26, JPH2, FLT4, PRKD1, STK4, NLRP1, ALX4, VDR, NTRK1, HTRA4, LIPI, GRM1, ADAM21, HRH1, MYO1C, MAP2, FBLN5, RYR1, PLCG2, SLC9A2, FKBP1B, ACHE, NEDD9, CSNK2B, MAG, CDC42, SELP, HTRA3, APOD, FGF2, NECTIN2, RDX, KCNQ2, AHSG, C10orf90, BMP4, ATP13A2, RYR3, SLC4A4, CD40, TBX3, KDR, IQGAP1, CSF1R, DCN, NTN1, PTPRH, BDNF, SLC34A1, GRIA4, ZGLP1, ATP6V1C1, CLIC6, ROBO1, PIN1, STARD3, SEMA3A, NGFR, BTRC, RAPGEF1, ATP1A3, GRXCR1, NHERF1, CTHRC1, CACNG2, SYNGAP1, JPH4, FRS2, AMPD3, PITPNM3, SLC9B1, NXPH3, CYFIP1, KCNK6, PTPRO, PALLD, PKN3, DYNLL2, CLK3, TRPC6, PLCD1, KCNE1, LYN, SLC8A1, CNGB3, TPM4, GRIK5, MYH1, ARRB2, VAMP5, GUCY2D, TBX2, PRKAA1, CACNA2D3, BHLHE41, EPHA1, MAML1, ESRRG, SLCO1B3, EPHA10, CDH18, LEP, PTK2, RYK, BARX2, PGR, ZNF593, PTK2B, IGF1R, MYO5A, NR2E1, STX2, COL4A4

Column: pone.0190950.s002.csv--Unnamed_21
Genes (245): ATP2B2, SLC27A5, KCNH6, IFNB1, BHLHE41, GRIA1, FOXC2, KLB, GLI3, ATP9B, MAP3K13, PKNOX1, GPHN, GRIN2C, PDE3B, NRG1, ARHGAP8, ONECUT2, CRABP2, CDC42, BOC, DCN, GRIN2A, ANTXR1, SRSF12, GIPC1, PALLD, PDLIM5, FGF2, SLC47A1, PTPRJ, SMOC1, KCNG3, LOXHD1, KCNQ1, XYLT1, PSEN1, VAPB, RTN4, BMP6, LIPI, ADNP, ILK, ADGRA3, CX3CR1, INSR, OXT, DOCK10, SLA2, LEP, SOX2, ADAM22, ACVR1, CLU, S100P, GLRB, CCL2, HES1, GPM6A, RXRA, TBC1D22A, FHL2, ALX4, GLRA3, SLC8A2, ABCB11, TPCN1, AFAP1, ATP8B2, TOX3, FKBP4, FZD10, TAMALIN, MAPK1, ITSN2, ABCA4, APP, GPLD1, ABCA1, GRID1, DLC1, ATP2C2, CYP39A1, GUCY2C, TRA2B, ANGPT1, PDE1B, CREB3, RBM15B, NFKBIB, DAG1, SEPTIN7, FAT3, LTBP1, CACNA1D, KCNJ6, MAPKAPK3, CLCA4, PGR, VAV3, MESP1, LYN, CCR6, ADCYAP1R1, PTH, MAX, EPHA2, SLC34A1, ITPR1, PPARD, ESR1, CDH10, CHN1, FSCN1, SGCE, NFKBIE, ANO6, KDR, ITPR3, APOL2, MAPK8IP3, NOTCH4, TMPRSS11B, RYR3, CLIC6, KCNA2, COL13A1, DCC, PDE2A, NTRK3, FLT3, PDGFRA, DSE, PLA2G1B, FAT2, BMP4, TMPRSS3, PLEKHA1, ARHGAP5, CLIC5, GRIA4, TRPV1, BCL2, MTSS1, HCN4, BBS2, FLT4, ADARB2, MYO5A, CNN2, CD81, ADCY8, GRIK1, VDR, PTPN6, GRIN1, PTK2B, CACNG7, TNXB, NDEL1, EVL, RALGAPA1, SPP1, GABRR2, ST6GAL2, ATP2B1, LGI1, ASPH, SAV1, ATP8B3, DOCK4, MPPE1, ATG7, MYH11, GAS6, NCS1, RYR1, SERPINA1, RPGRIP1, WNT3A, KALRN, PRKAR1B, HNF1A, MYLK3, ST3GAL5, IGF1R, YWHAH, PPP2R5A, ADAM17, BAIAP2L1, CA2, FOXE1, TNR, SOX9, PRKAR1A, CASR, ARID5B, AMPH, PKHD1, PTK2, CNIH3, CCK, CATSPERG, RNASEL, TBX3, EPHA4, RP1L1, PXN, C10orf90, KCNQ4, PROM1, ARHGEF7, GRIN3B, HDAC3, ELANE, PLA2G4F, HMGA2, KISS1R, MYO1C, SALL1, PODXL, SCIN, MEF2D, FILIP1L, JPH2, NHERF1, MYO1D, FOXP2, ATP10B, DISC1, NECTIN3, ABL1, KCNMA1, SORBS1, WNT9B, WNT5A, PDE7A, RAF1, NRP2, PDE4A, ARAP2, BCL11A, DIXDC1, PRKD3, ACHE

Column: pone.0190950.s002.csv--Unnamed_22
Genes (243): LAMB1, SLC25A17, NGFR, ITPR1, SEMA3C, MYH6, SCIMP, FBXW11, PTPRU, PEX5, FBN1, ARHGEF3, DRD1, G3BP2, RALGAPA1, ADCYAP1R1, ATG7, WNT3, SLC25A4, PDE10A, VDR, CYP11A1, ADGRG5, NCKAP1L, FOXL1, EP300, SP100, TNR, NTRK3, MYBPC2, RALBP1, SLC5A2, CSF1R, FGF3, ASPG, ITSN2, SVIL, ANGPT2, CACNA2D3, ZYX, COCH, CNP, BAK1, ITGA2, IL1RN, PRKCZ, HNRNPLL, CSF1, FN1, RAPGEF3, RELN, LYN, TPP2, MYOCD, ITGB1, SEMA4D, PRKCA, FGFR3, PLA2G1B, KCNE1, BARX2, GREM1, KCNA3, LAMA5, TACC3, SDC1, MYH9, PROK2, CD40, SAV1, PSD3, KCNQ2, TRPC4, SLC15A2, SPOCK2, TRIM27, PDGFRB, GRM3, TPCN2, GRIN3B, RUNX1, CLIC5, NFKBIA, CEBPG, PTK2, NECTIN2, CCR6, PIP5K1A, ALK, FZD10, GRIN2D, PDPN, SLC8A2, AMACR, CCL3, NPPB, SLC8A1, EPHA2, ANO7, NMU, LOXHD1, GRIN2C, TPRN, LASP1, NTRK1, ERC1, ADCY1, MYO7A, PTK2B, ATP9A, ADCY7, ATP8B1, COL6A5, PRDM16, MKKS, PLEKHG3, PPP1R9B, DSCAM, SLC26A11, KCNQ4, RGS14, MYO1D, SULF2, PBX2, RDH12, OLFM3, SIK1, PDGFRA, ARC, ANXA6, EXT1, ABL1, SHISA9, CDK5R1, GRIA2, POU4F3, JPH2, PLEKHA1, NR1H2, SPG21, RNF6, NFASC, CDON, PROX1, KDR, GNA13, KCNJ6, DLC1, CACNG5, IMMP2L, CRIPTO, CACNB1, EPHA4, KCNJ10, NRXN1, KIF16B, KNDC1, ATOH1, YES1, GLRA3, WNT3A, ADAMTS13, SYNDIG1, GSK3B, GDPD4, GABRR2, NTN1, IQGAP3, SLC9A3, PGR, BMP2, PTBP1, HES1, GRXCR1, HS3ST2, PDLIM2, ATP8A1, TRPC3, CCND2, YWHAE, A2M, DTNBP1, ATP10B, CD81, ST6GALNAC1, CACNA1E, CYP26B1, PDE7A, NSMAF, GRIN1, MYOD1, NGF, ARHGAP35, SEMA3A, IFNG, BICD1, PLCE1, SOX9, VEGFA, KISS1R, LTBP4, DPP4, ITPR3, BET1L, RAMP2, SNTB2, STRC, CXCL13, TAMALIN, ATP8B3, ADORA1, CADM1, AQP2, KCNK6, DICER1, MAPT, TRPC6, FFAR1, ATP2B1, NETO1, WNT5B, RTN4R, SLC39A11, EPHB2, PRKAR2B, HIRA, IGF1, CACNG1, FGF2, WWTR1, DISP1, DAAM1, AKR1C1, EPHA10, FAT4, TCF7L2, CRHBP, MCTP2, SH3RF1, KCNA2, PDGFB, DPYSL2, NDEL1

Column: pone.0190950.s002.csv--Unnamed_23
Genes (247): GHRL, CYTH3, KPTN, KCNQ1, JUP, CDH1, ATP6V1E2, PHOX2B, TWIST1, KCNG3, KCNMA1, MFAP2, FARP1, ANGPT2, VEGFC, SLC4A4, SSPN, EPB41L5, LIF, SP100, ANO7, CXCL13, PREX2, CAMSAP3, ADORA1, DSCAM, SLC7A1, PTN, PTPRO, ATP8B3, FOXE1, NECTIN4, PLCG2, ITGA9, EP300, PIN1, SLC4A7, PKN1, BAK1, LRRC4C, FOXP2, GRM6, MYH4, IQCJ-SCHIP1, CYP7A1, PTPRF, FLT3, UNC13C, CCDC85C, SLC4A5, VEGFA, ARHGEF28, YWHAB, SEC61A2, CLK1, CDH18, IL6, CDC42, PTPRC, SEPTIN7, FOXP1, CAMK1D, BARX2, GRIN2D, WT1, DPP4, CACNG1, P2RX4, AXIN1, ATOH1, MYOCD, NOTCH1, CADM1, SYNJ2, EPO, HCN2, ATP2B2, VAV3, GRIN1, GREM1, ANTXR1, ATP6V0E1, HNF1A, CTNNBIP1, SEMA7A, MARCO, ATP11B, PROM1, CNTNAP2, THY1, KDR, LRP8, CNGA4, GSK3A, IQGAP1, CACNG4, PTK2B, CELF4, LUC7L3, LMNA, FFAR1, TCF3, FGF2, PAX3, CIDEA, CDK6, GRIA1, ST6GALNAC4, TRPC6, STX2, PLCB3, FERMT3, GRIN2C, HES5, SULF1, TMOD1, NR5A2, CACNA1D, ADCYAP1R1, PDGFRA, TAX1BP3, FAP, GABBR1, ADGRL4, TPRN, CYP1A1, HSPB1, DOCK2, IRAK2, DOCK4, PROK2, DAB1, PRKAB2, TAOK2, CLN8, BID, FXYD1, ANO4, GUCA2B, SMAD6, PLSCR3, CD40, KCNA3, BAAT, KCNE1, INSR, CHST13, TNR, MED1, CACNB4, TACR1, KRAS, PDE5A, KCNJ10, CAV1, PCDH15, CD38, PABPC4, NTRK3, ASPG, BCL2, TIA1, KAT2B, SMAD5, MXI1, ERCC6, MYO7A, FGFR3, AGRN, EVL, GRIA4, GRIK2, UBE2V2, PDE6C, ALX4, SLC9A5, NRXN1, BDKRB1, CCR5, CCND2, NKX3-1, MAPT, PLEKHG3, SEMA4D, KCNK10, SCARB1, TCF7L2, ZFAND5, EREG, PNPLA6, PDE4A, SEMA3E, ABCA7, IGF1R, ST6GALNAC3, ADRA1A, DLGAP2, ACAN, ORM1, TMPRSS7, ASS1, LGI1, EPHB1, NPPC, C2, ADCY8, F3, AFAP1, SAV1, ADRB1, PLEKHA1, NGF, MYO1H, NRCAM, GADD45B, RELN, CACNG5, KCNA5, NTRK1, LYN, WNT9B, ADCY5, AMIGO1, CSNK2B, PODXL, CLDN12, SPRED1, PSD3, DLX2, GRIK1, COL13A1, EVC, CLIC1, RYR2, BMP4, DCC, SMOC2, BSND, IMMP2L, HSPA1A, PDE4B, CACNA1E, PDE3B, KIRREL1, ROCK1, HOMER1, DCLK1

Column: pone.0190950.s002.csv--Unnamed_24
Genes (239): ADCY8, PKNOX2, IGF1, HES5, RASGRP4, ESR1, GFAP, RAPGEF1, SEMA7A, MAK, TNF, NR1H2, DOCK1, PLA2G1B, HOPX, RBM4, KCNA2, RASAL3, KCNH6, FGF2, PLCD4, CDH8, PTK2, ADRA1A, EPHB2, KCNA3, TGFB1I1, SLC26A7, LAMB1, SPG21, CCL19, UNC13A, TRIO, DPYSL2, CLK1, RFX3, SGCB, DLGAP2, CDK5R1, SLC9A1, ATP11B, DPYS, FGFR1, DRD4, PDE1C, BAK1, FN1, NTN1, ADORA1, SLC9C2, PRKCZ, TAP2, TEK, LCK, PDE7A, HCN4, PTPRJ, RNF6, WNT3, SLC4A7, NFKBIA, PLD1, KCNG3, MMP15, SLC12A2, KCNH8, SVIL, MYO7A, ST6GALNAC6, LYN, PREX2, GABRB3, ADIPOQ, ATP8B3, PTK2B, CD36, PDE8B, AGRN, JUP, AKR1C4, ANO3, GSK3B, FLT3, KCNN4, JPH2, NEU2, SIKE1, GABRB1, NRXN1, MYPN, ANXA1, CELSR3, SLC14A2, PLEKHA1, PITPNM3, ROBO1, BMPER, MYH11, AHSG, FOXC2, CDH1, CTNNBIP1, CAMK2D, ORM2, AQP8, RPGRIP1L, PIK3CD, CXCL13, WNT5A, CACNB1, EDNRA, KCNQ4, SLC8A3, SEMA4D, NFKBIE, FBLN1, GRIA2, PRKD1, ELANE, TCF7L2, SAV1, PDPN, ARID5B, STRN3, PIK3R1, ARRB1, HCN3, ADCYAP1R1, CLCA4, ADRA2A, TRPC1, C2, PLCB3, SIK1, SRR, PECAM1, CNGA4, GRIN2D, ZFP36, MTNR1A, KDR, KCNA5, GRIK2, CD38, ADCY3, DCC, CSGALNACT1, KCNK6, DRD1, ARHGAP5, VDR, ITPR1, AGXT, EMX2, CLK3, CNGB1, LHX6, CER1, FOXP2, SPRY4, RYR3, SELP, ATP2B4, CACNG4, RASGRF2, SYDE1, KCNJ10, PNLIPRP3, VEGFB, GATA4, COL1A1, NGF, IRAK2, AMPH, P2RX7, TRPC6, HMGA2, PKHD1, BMP8A, MAPK4, MTSS1, FMN1, ECM1, FZD10, ENAH, EPHB1, SGSM1, FSCN2, KCNJ6, COL1A2, PTEN, KCNB2, SMAD6, PROX1, CELF6, BSND, LRRC4B, GAS1, ANXA3, SCN8A, PTPRN, CNIH2, HTR2B, GRIN3B, PLEKHG5, CHST3, CACNA1S, MYO1E, MYH8, KISS1R, CASR, PDGFRA, ARAP1, GLRA3, TNR, PLSCR1, NPPB, RYK, MYOCD, PALMD, KIAA0319, ABCA4, ALK, KCNH1, SEPTIN11, NHERF1, CUX1, FAS, ADAM22, SHANK2, ADGRE1, TNC, TP63, TGM1, CRHBP, ELF3, INSR, STK24, PDGFRB
